Paper: PMC13773749
Source: Rummagene, which extracts columns of genes from supplementary tables. Genes are given as human symbols even where the study used another organism, and not in the table's order.

Column: v1.xml-TABLE_2-Molecule_Pathway
Genes (11): ACSL5 BMP4 EGFR FABP7 GDNF KRAS MSH2 PCNA SOX2 WNT2B WNT7B
